Gene lists read by software from the paper's tables and supplementary files (Rummagene). Names were converted to human gene symbols, whatever the organism studied; row order is not kept.

Genes (5): PPARG PPARGC1A SIRT1 TFAM TP53
Column: v1.xml-Table_2-Target

Paper: PMC4356989
